Paper: PMC5356019
Gene lists read by software from the paper's tables and supplementary files (Rummagene). Names were converted to human gene symbols, whatever the organism studied; row order is not kept.

Column: srep44541.nxml--Protein_description
Caption: of normalized abundance between MDR and drug-sensitive counterpart cells (for both cancer cell models) (**Table 2**)  DEPs involved in MDR and metabolic processesP08183HYOU1NDRG1ACLYPKM2MTHFD1Fructose-bisphosphate aldolase C6PGDIDH1PRDX2G6PDMGST1TALDO1Isocitrate dehydrogenaseACO2TKTALDH3A1
Genes (13): TKT, G6PD, NDRG1, MTHFD1, HYOU1, MGST1, PRDX2, IDH1, ACO2, ALDH3A1, ACLY, PKM, TALDO1
